Gene lists read by software from the paper's tables and supplementary files (Rummagene). Names were converted to human gene symbols, whatever the organism studied; row order is not kept.

Genes (5): TIFAB CLEC12A GPD2 MNDA CYBB
Column: Supplementaryfile1.xlsx-Supplementary_TableS29-GROEMINE-Table_S29_Results_from_GOREMINE_database; Supplementaryfile1.xlsx-Supplementary_TableS31-energies-Table_S31_Binding_energies_of_feature_genes_with_specific_drugs_from_molecular_docking

Paper: PMC13586655
